Paper: PMC7521255
Source: Rummagene, which extracts columns of genes from supplementary tables. Genes are given as human symbols even where the study used another organism, and not in the table's order.

Column: JCMM-24-10322-s002.xlsx-Sheet1-List_of_DEGs_from_RNA_Sequencing_FDR_0_2
Caption: down‐regulated, 97 up‐regulated and 179 (104 down‐regulated, 75 up‐regulated) genes, respectively (Figure 3A, Appendix **S2**)  Appendix S2  Click here for additional data file
Genes (227): ABCA1, ABHD8, ACSL3, ACYP1, ADAMTS1, ADD3, ADM2, AGRN, AHNAK2, ALPP, AMIGO2, ANGPT1, ANKRD13B, AOC2, AOX1, ARRB2, ASNS, ASS1, ATF4, ATF6B, BCKDHA, BTG1, C11orf86, C2CD2L, C5orf15, CAPN5, CAVIN1, CCDC106, CCDC18, CCDC85B, CCDC9B, CCHCR1, CCND3, CCNG2, CD24, CD320, CDH24, CEBPG, CFAP45, CFB, CFH, CHAC1, CKB, CNIH3, COL18A1, COL6A1, COL7A1, CPA4, CRADD, CRISPLD2, CSF2, CTH, CTSH, CUL7, CXCL2, CYP1A1, CYP4V2, DDIT4, DDX23, DDX60, DEF6, DOK3, DUSP1, ECM1, EDN1, EFEMP1, EIF5, FLG, FLRT2, FSCN1, FUBP1, G0S2, GADD45A, GALNT7, GDF15, GGPS1, GPRC5A, GPT2, GRB10, GRB7, H1-0, H2AC6, HAS2, HFE, HKDC1, HMGCS1, HSPA1A, ICOSLG, IDI1, IFI44, IFIT1, IFIT2, IFIT3, IGF2, IL11, IL1B, IL7R, INSIG1, IRGQ, ITGA3, KCNJ14, KISS1, KLF4, KLF6, KLHL17, KRCC1, KRT81, LFNG, LIMCH1, LIPG, LOX, LPIN1, LSS, LZTFL1, MAP2K3, MAP3K9, MEGF8, MKX, MMP15, MRPL41, MUC1, N4BP2, NEGR1, NET1, NEURL4, NLRP3, NR4A1, NR4A2, NRG1, NRGN, NRIP1, NT5E, NUDT13, OASL, ODF2L, OTUD3, OXCT1, PAPPA2, PCK2, PCSK9, PDE4D, PDGFC, PDXP, PER1, PHETA1, PHGDH, PKD2, PLXNB3, PMAIP1, PNP, PNPLA2, PPA2, PPP1R10, PSAT1, PSPH, PTGES, PXYLP1, RCN3, RETSAT, RGS4, RPL22L1, RPS6KA2, SAA1, SAA2, SCARF2, SCD, SEL1L3, SELENOM, SELENOO, SEMA3F, SERINC2, SESN2, SGK1, SH2D2A, SIPA1, SLAMF7, SLC12A4, SLC1A4, SLC38A2, SLC6A9, SLC7A11, SLC9A8, SLCO4A1, SLFN5, SMTN, SNTB1, SOX4, STMN3, STOM, STS, SVIL, TAF15, TCP11L2, TFPI2, TMED1, TMEM106B, TMEM135, TMEM163, TMEM81, TMX3, TNC, TNFSF10, TNS4, TRAFD1, TRIB2, TRIB3, TRNAU1AP, TRNP1, TRNT1, TSC22D3, TSPYL2, UBTD1, UGGT2, VNN1, VSIR, WNK4, XAF1, XBP1, XPC, ZDHHC2, ZFP69B, ZNF181, ZNF268, ZNF302, ZNF428, ZNF503, ZNF558

Column: JCMM-24-10322-s002.xlsx-Sheet1-Unnamed_5
Caption: down‐regulated, 97 up‐regulated and 179 (104 down‐regulated, 75 up‐regulated) genes, respectively (Figure 3A, Appendix **S2**)  Appendix S2  Click here for additional data file
Genes (174): ABCA1, ADAMTS9, ADGRF5, ADM, AFDN, AFF3, AKR1B1, AKR1C1, ALDH3A1, ANGPTL4, ANKRD1, AOC2, ARHGAP32, ARRDC4, ATAD3B, ATP1A3, B3GNT5, BACE2, BACH1, BICRAL, BTG1, CADM4, CALB2, CAMK2N1, CCBE1, CCL20, CCL26, CD163L1, CDH11, CDH13, CFB, CHRDL1, CNTNAP1, COL7A1, CPA4, CPNE7, CSF3, CST1, CST2, CST4, CTH, CYFIP2, DHRS3, DIO2, DSP, DUSP1, ENG, ENPP1, ERRFI1, FAM43A, FBLIM1, FBXO32, FGD6, FGFR3, FNDC4, FZD8, GABBR1, GDF15, GJB2, GLUL, GPNMB, H1-0, H6PD, HAS2, HERC5, HERC6, HLA-DOA, HLA-DPA1, HLA-DRA, HLA-DRB1, HLA-DRB5, HOXB9, HSPB8, ICAM1, ICOSLG, ID3, IFI27, IFI6, IFIT1, IFIT2, IFIT3, IFITM1, IFITM10, IGF2, IGFBP6, IGFN1, IGSF3, IL11, IL18, IL1A, IL7R, INSIG1, ISG15, KDM7A, KISS1, KLF9, KLHL24, KRT81, KRT85, L1CAM, LCN2, LRATD2, LY6K, LYPD3, MAGEB2, MAGEC2, MAML2, MAP3K14, MBP, MCTP2, MEGF6, MEX3C, MISP, MMP1, MMP9, MUC5AC, MUC5B, NCF2, NDOR1, NEDD9, NEO1, NFE2L3, NNMT, NOG, NPAS2, NRIP1, OASL, OSGIN1, PANX2, PATJ, PI3, PIM1, PLAT, PLCD3, PLCG2, PPARA, PTGFRN, QPCT, RASA1, RIPOR3, RPS6KA2, RRAD, S100P, SACK1A, SATB1, SCD, SERINC2, SESN3, SGK1, SLAMF7, SLC12A7, SLC27A1, SLC2A3, SLCO4A1, SORBS1, SPARC, SPHK1, STC1, STC2, SUSD2, SYNPO, TCP11L2, THBS2, TMCC3, TNFSF10, TNFSF15, TSC22D3, VEGFA, VIPR1, VNN1, VWA1, ZC3HAV1, ZNF114, ZNF521

Column: JCMM-24-10322-s002.xlsx-Sheet1-Unnamed_10
Caption: down‐regulated, 97 up‐regulated and 179 (104 down‐regulated, 75 up‐regulated) genes, respectively (Figure 3A, Appendix **S2**)  Appendix S2  Click here for additional data file
Genes (766): AARS1, ABCA1, ABCC3, ABHD8, ACAA1, ACADVL, ACCS, ACP6, ACSF2, ACSL3, ACTR1B, ACYP1, ADAMTS1, ADD3, ADM2, AFAP1L2, AGPAT2, AGRN, AHNAK2, AHR, AKAP17A, ALDH1A3, ALG10B, ALPP, AMIGO2, AMMECR1, AMOTL1, ANGPTL4, ANK2, ANK3, ANKRD13B, ANKRD29, ANOS1, ANXA10, ANXA3, AOC2, AOC3, AOX1, APBB1, APH1B, APLP1, AQP3, ARHGEF2, ARHGEF26, ARL4C, ARMCX2, ARMH4, ARRB2, ARRDC3, ARSA, ARSI, ASIC3, ASNS, ASPHD1, ASS1, ATF3, ATF4, ATF6B, ATP6V0A1, ATP6V0A4, ATP6V0B, ATP6V1F, ATP8A1, ATP8B3, AVPI1, BACH1, BBC3, BBS1, BCAS3, BCKDHA, BTG1, C11orf86, C1QL1, C20orf96, C2CD2L, C4BPB, C5orf15, C8orf58, CA12, CAB39L, CADM1, CADM4, CALHM2, CALHM3, CAMSAP3, CAPN2, CAPN5, CARS1, CAVIN1, CAVIN2, CCDC106, CCDC18, CCDC85B, CCDC86, CCDC9B, CCHCR1, CCL20, CCL26, CCN2, CCND3, CD14, CD163L1, CD24, CD320, CD68, CD81, CDC42EP3, CDCA7, CDH13, CDH24, CDR2L, CEBPG, CELSR1, CEMIP2, CEP83, CFAP45, CFB, CFH, CHAC1, CHD1L, CHID1, CHMP4A, CHPF, CHRNA1, CHRNB1, CILP2, CKB, CLCN4, CLIC5, CLIP4, CLN5, CLTB, CLU, CLYBL, CNDP2, CNIH3, CNNM3, CNPY3, CNTNAP1, COL18A1, COL1A1, COL1A2, COL6A1, COL7A1, COLEC12, CORO1A, COX14, COX20, CPA4, CPEB2, CPM, CRADD, CREBRF, CREBZF, CRISPLD2, CSF3, CSPG4, CST6, CTH, CTSH, CTSV, CTSZ, CUL7, CXCL1, CXCL2, CYB5A, CYP11A1, CYP1A1, CYP1B1, CYP24A1, CYP2S1, CYP4V2, CYSRT1, DDAH1, DDIT4, DDRGK1, DDX23, DDX60, DEDD2, DEF6, DELE1, DHRS1, DIAPH2, DIXDC1, DKK1, DMAC2L, DNAH2, DNAJC6, DOCK1, DOCK4, DOK3, DPF1, DPP4, DPYD, DUSP1, ECM1, EDIL3, EEF1A2, EEF2K, EFEMP1, EGFL7, EGR1, EIF1, EIF2B2, EIF2D, EIF5, ELOVL3, ENG, ENTPD3, EREG, ERLIN1, ERRFI1, ETV1, EXTL3, FADS2, FAM13C, FAM171A2, FAM171B, FAM222A, FAM234A, FAM8A1, FASN, FAT3, FBN1, FBXL18, FBXO6, FER, FGFR3, FKBP3, FKBP5, FLG, FLNC, FLRT2, FN1, FOLR1, FOS, FOXK1, FOXO6, FPGS, FRMD8, FSCN1, FSIP2, FUBP1, FZD8, G0S2, GADD45A, GADD45GIP1, GALNT7, GAS6, GATA2, GDF15, GGPS1, GGT5, GIT1, GM2A, GMFG, GNA11, GNG11, GOLIM4, GPAA1, GPATCH11, GPC6, GPR108, GPR153, GPRASP2, GPRC5A, GPRC5B, GPT2, GPX3, GRAMD2A, GRB10, GRIN2D, GSE1, GSTA4, GSTM3, GSTP1, GTPBP2, H1-0, H2AC6, H2BC5, H6PD, HABP4, HAS2, HDHD2, HERPUD1, HES4, HLCS, HMGCL, HMGCS1, HPSE, HS6ST1, HSD11B1, HSPA12A, HSPA1A, HSPA1B, ICAM2, ICOSLG, IDH2, IDI1, IFI30, IFI6, IFITM1, IFT172, IFT52, IGF2, IGFN1, IGSF8, IKBKB, IL11, IL1A, IL1B, IL31RA, IL7R, INHBE, INSIG1, IQGAP3, IRAK3, IRGQ, IRS1, ISG15, ITGA1, ITGA3, ITGB3, ITGB4, ITGB8, ITM2C, ITPR3, JAG2, JCAD, JDP2, JMJD6, JPH2, KCNJ14, KCNQ5, KDR, KIAA0513, KIAA0930, KISS1, KLC2, KLF3, KLF4, KLF6, KLHL11, KLHL36, KLHL4, KLRC3, KMT2D, KNTC1, KRCC1, KRT17, KRT81, KRT85, LAMA3, LAMA5, LAMB2, LAMC2, LANCL1, LAYN, LBH, LBR, LETM1, LETMD1, LFNG, LGMN, LGR6, LHFPL4, LIMCH1, LIPG, LIPH, LMTK3, LPCAT1, LPIN1, LRG1, LRP3, LSR, LSS, LURAP1L, LY6E, LY6K, LYPD3, LYPD6B, LZTFL1, MAGEB2, MAMDC4, MAOA, MAOB, MAP1LC3A, MAP1S, MAP2K3, MAP3K14, MAP3K9, MAP6D1, MARCHF3, MARK4, MAST3, MAT2A, MCAM, MCL1, MDK, MED12, MEGF8, MEIS3, MESP1, MEX3C, MFAP1, MFSD2A, MGAT5, MID1IP1, MKX, MLEC, MLLT11, MMAB, MMP15, MOCOS, MORC4, MPP2, MPP4, MRPL41, MRTFB, MSH5, MSLN, MSMO1, MTCH1, MTHFD1L, MTHFD2, MTURN, MUC1, MYO1D, MYORG, N4BP2, N4BP2L2, NABP1, NANOS1, NAPRT, NBPF3, NDRG3, NENF, NET1, NFIL3, NHERF1, NHSL3, NIBAN1, NICN1, NINJ1, NIPAL3, NLRP3, NMB, NNMT, NOXA1, NRBP2, NRG1, NRGN, NRIP1, NT5E, NUDT13, NUP107, OARD1, OASL, ODAPH, ODF2L, OPLAH, ORAI3, OSGIN1, OSR2, OTULINL, OXCT1, PAIP2B, PAPPA2, PARP2, PBX1, PCDH1, PCK2, PCSK9, PDE4B, PDE4D, PDGFC, PDK4, PDXP, PGGHG, PHETA1, PHF14, PHGDH, PHLDA1, PHLDB3, PI3, PIEZO1, PKD2, PLA2G15, PLAAT3, PLAAT4, PLAC1, PLEKHA7, PLPP3, PLPPR2, PLSCR4, PLXNB3, PMAIP1, PMEL, PNKP, PNP, PNPLA2, POLA1, POLR3K, PPA2, PPP1CB, PPP1R11, PPP1R14C, PRAC2, PROM2, PRSS35, PSAT1, PSPH, PTDSS2, PTGES, PTGFRN, PTGS1, PTPN6, PYGL, PYROXD2, RAB11FIP1, RAB11FIP5, RAB3A, RABL2A, RARRES2, RASA1, RASSF5, RASSF7, RBM26, RBM3, RBM38, RCCD1, RCN3, RCSD1, RESF1, RETSAT, REXO1, RFNG, RFX5, RGS4, RHOD, RHOV, RNF32, RP1L1, RPL22L1, RPS6KA2, RTBDN, S1PR2, S1PR5, SAA1, SAA2, SART1, SBSN, SCAND1, SCARA3, SCARF1, SCARF2, SCD, SCG2, SCN5A, SDF4, SDK1, SDSL, SEC31B, SECTM1, SEL1L3, SELENOM, SELENOO, SEMA3A, SEMA3C, SEMA3F, SEPTIN10, SERINC2, SERPINB2, SERTAD1, SESN2, SESN3, SGK1, SH2D2A, SH3BP5L, SH3TC2, SHH, SHROOM3, SIPA1, SIPA1L2, SIRT2, SIRT7, SIX2, SLAMF7, SLC12A4, SLC16A13, SLC16A4, SLC16A7, SLC1A4, SLC1A5, SLC1A7, SLC20A1, SLC22A5, SLC25A4, SLC29A2, SLC38A1, SLC38A2, SLC40A1, SLC41A1, SLC45A3, SLC6A8, SLC6A9, SLC7A11, SLC9A8, SLCO4A1, SLCO4C1, SLFN5, SMG9, SMPD1, SMTN, SMYD2, SNAI1, SNAPC2, SNPH, SNRPA1, SNTB1, SOCS7, SORCS2, SOST, SOX4, SPACA6, SPACDR, SPAG16, SPAG4, SPARC, SPDEF, SPHK1, SPINK4, SPINT1, SPR, SPRED3, SPRY2, SPRY4, SREBF1, SRRM3, SRSF6, SSX1, ST14, ST3GAL5, ST6GAL1, STAG1, STARD4, STC2, STEAP3, STIM1, STMN3, STN1, STOM, SUSD2, SUSD3, SUSD6, SVIL, SYNGR2, SYNJ2, TADA2A, TAF15, TCAP, TCN1, TCN2, TCP11L2, TCTA, TCTN1, TENT5B, TET2, TEX264, TFPI2, TGFBR2, TGM2, THBS2, TMBIM4, TMCC2, TMED1, TMED3, TMED9, TMEM106A, TMEM106B, TMEM121, TMEM135, TMEM156, TMEM163, TMEM218, TMEM44, TMEM54, TMEM63A, TMEM67, TMEM81, TMX3, TNC, TNFRSF11A, TNFSF15, TOM1L1, TP53I13, TP63, TPCN1, TPP1, TPST2, TRAF3, TRAFD1, TRIB2, TRIB3, TRIM55, TRIOBP, TRNAU1AP, TRNP1, TRNT1, TSC22D3, TSEN34, TSEN54, TSPAN8, TSPYL2, TUBA1A, TUBB2A, TYRO3, UBE2G2, UBTD1, UFL1, UFSP2, UGGT2, ULBP2, UNC119, UNC45A, USP25, USP6NL, VEGFA, VNN1, VPS36, VSIR, VTN, VWA1, VWDE, WARS1, WHAMM, WNK4, WTIP, WWC1, XAF1, XBP1, XPC, XPNPEP1, XPOT, XYLT2, YARS1, ZBTB2, ZBTB26, ZC3H7A, ZDHHC2, ZFP69B, ZMYND19, ZMYND8, ZNF12, ZNF181, ZNF268, ZNF302, ZNF428, ZNF503, ZNF514, ZNF558, ZNF621, ZNF655, ZNF827, ZNF850, ZRANB2
